Source: Rummagene, which extracts columns of genes from supplementary tables. Genes are given as human symbols even where the study used another organism, and not in the table's order.

Genes (1169): TP53I13 PITPNM2 SAMD4A CERK SIK1 GAS7 FGL2 RAPGEF4 EIF2B3 DCTN1 TUBA1C LATS2 ATP8B3 SLC1A6 KRT28 VPS35 SP8 WNT7B SGMS1 AARSD1 C19orf25 SMYD3 CEP20 NXNL1 HIP1R TOP2A SRCIN1 OR7D2 RASSF8 CERT1 CALN1 ZNF749 HTR1A SUB1 AMY1A TET1 SPTBN1 RTRAF SPIRE2 MAP3K12 CSNK2A3 DHX30 UTP25 ATP2B4 TMSB10 SLC29A3 CACNA1B CALCRL POLR3GL VDR CLIP2 OSBPL5 DCAKD FA2H RERG FGD4 ENDOU NOS1AP ZFP82 EBF1 NDEL1 PPFIA2 PRR12 ATP1A1 PPP1R36 ETV4 TRAM1L1 PCCA CCDC88C CREBBP SLC5A10 PDLIM7 FBXO47 PPM1N OTOS OTOL1 RALBP1 LNX1 ZNF385C MYO1F PRMT8 NIPA1 PTP4A3 SOX30 CTNNB1 PIK3CD ZNF621 HOOK2 SNX11 TNFAIP2 PDCD2L CSPG5 SAMD1 FITM2 PAFAH2 TECRL ACTL7B TMED8 PRDM8 TGIF1 TSNARE1 SLC5A7 FGFRL1 NKX6-2 ADAM19 RGPD3 TAFA3 CTNNA3 LRRTM4 CHD1L CARM1 EDN1 MYH13 HNRNPA1 GZMM DBF4B MRTFB PERM1 PFKP BNC2 ATP10D LSR ZNF853 SHMT1 RCAN3 CABP7 NPEPPS TRA CDS2 ARFGAP2 ADAM12 ATG101 GPR135 SPATA18 ADAMTS15 SLC6A5 SPMAP2 ZMPSTE24 NTNG2 ZNF585B DAZAP1 HINT1 NDUFS6 FEZF2 TSC22D4 PCID2 NFIX TMEM174 ADRM1 BTF3L4 COMP BMP2K KRT5 MAP3K8 ADAMTS3 HDGFL2 MYT1L INTS13 RAI1 USP43 RNF145 INSYN2A NTN1 BSN RAN JUNB AQP12B SIGLEC12 KCNAB2 BDH1 CDH18 OPRL1 ASL ARHGAP30 BCAT1 DIRAS1 IL15 BAZ2B COLEC12 CARNS1 ZFYVE28 ZNF486 ZNF382 ANXA11 CDK5R1 CHSY1 PER1 ADAMTSL5 ANGPTL5 CCN5 WDR41 ZACN KRTAP5-10 CTIF MVP MLLT1 RDH10 ALKAL2 HNRNPDL SKP2 MBP ANXA8L1 PXYLP1 INMT FAM186A MAP10 BCKDHA NACC2 KRTAP2-4 JRKL MORN3 AGPAT3 PIWIL2 AHDC1 CDKAL1 TTC9B MCTP1 PKD1L1 UBN1 WDR18 DNAJC5B BEST2 KLHL25 NFATC1 TELO2 EPHA2 LDLRAD4 HDDC2 HNRNPD PIRT ZNF385A STXBP1 TMEM270 ZNF708 NCKAP5L PPP1R13B GMEB2 ZFP36L1 RPTOR CELF5 ZNF595 CTNNA1 S1PR5 ADAMTS17 GHRH SLC25A10 MOXD1 DYSF SORL1 SERPINB8 MADCAM1 SBK2 IGLL1 LCN9 JMY CNTNAP1 SLC22A31 CLSTN2 ELN RYR1 ZNF114 KANK1 RIOK1 C1D PGLYRP1 APBB1IP NUF2 FAM53A PIK3R6 PTCD2 ZNF443 ABCG2 CSNK1G3 GGNBP2 CBARP PROP1 ADAMTS20 EFCAB13 PPFIBP1 PRMT7 MBD5 EGF SERPINB6 TINCR RASSF6 NSUN4 ANKDD1B GK2 SCD5 CDH11 LGALS14 NFXL1 ATP9B DIMT1 CYTH3 COL2A1 SASH1 FYN EFHB TCAF2 PHIP ZC3H6 PARVG DCLK1 LRRC70 UVRAG SPPL2B CDH22 AGAP2 TAOK1 FMNL1 OLFML2A KRT24 AOC3 RHBDL3 HAP1 NPEPL1 MYO19 USP46 MCRS1 ZNF567 HSPA5 EDIL3 C7orf25 PKP4 GPM6A LRRC27 VPS53 RAX WWOX NXPH1 NUGGC TAFA5 TSSK3 ARF3 FCHO2 SPACA3 SSPN RGS7BP POLRMT DNAJB5 GSN TSPYL5 KIF26A CCDC43 IKZF3 ITGB7 NKX6-1 RARA PLAC9 MAMSTR CDC42BPG RBFOX1 CEP192 CCDC30 PTGER1 TAFA2 MIDN OCIAD1 HAPLN4 FOCAD PALM2AKAP2 TNFSF13B CCDC125 SLC6A19 ANO6 SHANK1 CCNB1 ZBTB20 ZNF524 NUDT19 PVALB GADD45B PSMG2 SMCHD1 ZNF28 YEATS4 CCDC57 TAF2 NDST1 CES1 RET TTC23 ENOSF1 ZBTB7A CDC123 DHX58 PIK3R1 EPHA5 DTX2 PPP2R5C BICD1 AKAP8 SERTAD3 DAGLB MGAT5B MB TMEM130 DRAP1 GRIN2D TPO ZNF532 HNRNPH1 HIPK3 NUCB1 CIMIP4 IMMP2L SMARCA4 MAF PCBP3 TMEM65 ZSCAN30 CSF1 MARVELD2 ADGRL3 B4GALT3 MAGI1 CD82 SPTBN4 SLC4A1 P2RX1 MFSD6L HTRA3 ANXA3 BHMT CRIP1 MYH6 MLN LMNB2 ANKRD52 GTF2IRD1 POLD1 COL23A1 DYRK2 COX18 MINK1 ZNF66 DNMT3L FSD1 SCAMP1 RAB11FIP4 HCN2 ZNF823 RPS21 ARHGEF28 ISM1 KCNK5 GRB7 WWC1 ANKRD24 MEIS3 INSIG2 PPP4R1 FGF6 DLGAP2 TRIM71 TNFSF9 NFIC RAB3C FOXE1 AVPR1B ZNF487 EIF1 EIPR1 GPR139 FBN2 TENT5C HECW2 C3orf70 CFAP44 ANXA10 TRPV1 RNF213 GALNT9 TRPM4 FKBP6 EEIG1 ANKRD61 FIBCD1 TMPRSS12 TACC3 CATSPER2 CSMD1 STARD13 GIT1 DIAPH3 ZNF396 MSC RAB31 KDM2B PTGDR PIEZO2 COG4 F10 ACKR3 ODAD3 FGF20 EYS RIPK1 AHI1 HOXB3 IL22RA2 CCL16 RAP1GAP2 ARHGAP19 CDRT15 CCZ1 RND2 NLRP6 ANXA2R PIP5K1C D2HGDH KCNT2 COX4I1 MOCS2 DEPTOR STIM2 VAPA BACH1 KLHDC4 ISYNA1 ZIC1 SH3GL2 ADGRE2 LHFPL2 CAPS TUBB6 MUC4 TRIP10 FAM178B PDIA2 KIF2A EML2 CDH9 PSMB3 STARD7 PHF2 COL27A1 PRKD1 RESF1 CHST1 MYO18A CAMTA1 PLK5 EN2 SAMTOR VPS37B ERG CRHR1 GLI2 NCOA3 SDK1 RD3 ST8SIA1 NKIRAS2 HS3ST1 C2CD4C CD47 TMEM181 DOK7 ZNF254 ENGASE DCLRE1C FGFBP1 WDFY3 RHOJ TMEM18 CIDEB TRIT1 GATD3 LSP1 KHDRBS3 CDH13 LGALS9 GET4 MED16 INTS15 FUT5 SFSWAP ADGRD1 GTF3C4 OR2AP1 SLC22A23 NRIP1 KITLG ITGA1 SYN3 CSMD3 UCN3 DAAM2 SACK1B CHD5 PGM5 SNUPN MCF2L CDH10 FOXD4L3 TMEM33 TRIM33 UPF1 TUBGCP3 RHOT1 RASD1 GPR4 TNS4 KIF17 GABRR1 FBXO25 EHD1 CRLF1 MRPL37 MASTL HACE1 PRLR RXRA TJP1 TBXA2R YBX2 RPRML MRPS27 CDK11B BANP SLC6A4 RXYLT1 CD81 SCARF1 ERICH1 UGGT1 CCDC42 CNTN1 VPS25 RNF223 ATP23 MYL12B SUGCT GOLPH3 ADARB2 MTMR12 ITGAV C17orf107 ZDHHC7 NTSR1 ATE1 MRPL32 FKBP8 CCT6B STX1A FOXN1 ZNF420 SLC40A1 ADPRM LRRFIP1 CLDN20 PRSS22 NATD1 DEFB124 LHPP KCNH5 TPST1 PDE4D MAST4 TOM1L2 CEP170B UBTF LAMA1 ACSM3 COPZ1 MAN1A2 SHISA6 BBS4 SMIM24 ALKBH1 CYP2F1 LRRC3B ANKRD11 GAP43 HOXB8 PRMT9 C3orf22 SHISA4 TBC1D30 THSD4 IKZF4 KRT7 INHBB KATNAL1 MTREX ADGRA1 KRT17 KCNN1 SLC30A2 ZNF148 UGT2B4 INS-IGF2 KLF16 ESPNL HS3ST3A1 CASZ1 RTN2 ZYG11B LGALS4 ADAMTS13 SLC45A2 REEP6 ZNF808 CRB2 DMAC1 CCL3 DIP2B ITGA2B ZNF557 KSR1 CDC50A PER2 PDZD2 GJA5 FUT6 IPO5 SEMA5A ONECUT3 OSCP1 INTS10 SMCO2 UTP4 GALNS APBB2 TRIML1 PHAF1 PRDM14 SNTG2 POLR2E EPB41L2 VPS28 TLE6 SYNJ2 ST3GAL3 PDGFC TMEM132E PLXDC1 ZNF439 TRIM67 NDUFV2 POU3F2 UST UBXN7 AQP7 ZNF260 MAFA KLF10 PLEKHG5 CTNNA2 VASP FAIM2 ARHGAP27 PIK3R5 CRACDL ST6GAL1 ZNF345 LDLR KRT84 DNM1L GPS1 TEAD3 TUBA8 GABRB1 CRYBB1 PSG11 MTHFD2L BHLHE23 RASA3 ARHGAP29 NEUROD2 REM1 PPP1R13L C9orf50 TEKT3 UTS2 GRTP1 ADAM29 LIPC GFAP ASB3 AP2A1 NELL1 PHF19 XXYLT1 RUFY3 SEPTIN11 WIF1 PPHLN1 ZNF575 USF2 SORBS2 PAXIP1 DPEP1 TYMS CAND1 PRKCZ SYT10 NOC2L KANSL1 NKIRAS1 ANKRD33 MEIS1 GABRA5 ADAP1 FANCM NTRK2 CASKIN2 SLC44A1 CDH12 HDAC11 STX16 LPCAT1 KLHL26 LYPLA1 GAS2 DICER1 NOC4L PDZRN4 WSB1 MSH4 BCAR3 SLC16A3 PGAM5 KIT PHACTR2 ZNF503 CNTNAP3B ZFPM1 USP42 OPRK1 DLGAP1 TMEM101 DNAJC17 GPAM ITPR2 ALPL NELL2 SCYL2 MYDGF LRFN1 RAB6D ZNF385D NIPAL3 ATP2A1 PDE4A ZFYVE16 CDH8 MTMR9 FGD5 SP3 SH3TC1 FTO RINL PRELID3A PLIN2 MYO1D ANO1 SOX5 CEACAM21 FIGNL1 PKNOX2 ANKRD30B KIF25 FSCB ALX3 CRLF3 CCDC178 SLC39A4 ARHGAP33 PDPK1 TMC3 ST6GALNAC1 SNX18 ACOT2 DGCR2 IGFBPL1 RBM38 ARHGAP28 TCF25 NMRK2 ARL15 GRB2 DNAH11 SDAD1 MYH11 POLN UQCRFS1 PLEKHM1 PDGFRB MAP2K3 GALR1 PRRX1 MARK2 DLGAP4 MIB2 GIP SPP2 DNAH9 C5orf34 ZNF92 CDRT4 LENG9 KRT86 TBX15 TRAPPC2L ENTREP2 PRKAG2 GARRE1 HOXB9 BTC TTC39B SP2 OR13C4 B4GALNT3 KCNA5 CATSPERT LITAF RASGRF2 NHERF2 EPB41L5 LLGL1 MAD1L1 CCNY MYL6B COX10 CNTLN RNASE6 DIPK1B SLC17A5 GCNT2 DUSP14 LRP1 NUMB FAM170A SPATA31D3 DEFB131A ADAMTS10 NAB2 SHC2 HGS LMO4 YKT6 FOXD2 FOXA1 USP54 CST5 GAS2L2 KRT80 CCDC91 ZSCAN5A KBTBD13 AGRN HOXC4 SYCN HNF1B ATN1 OPA3 CWC22 ACP1 FBXL2 TIFA PLD5 SLC6A17 STAR ENTPD2 POU6F2 NCOR2 HMGA2 KPTN FBN1 ZNF354C FLRT2 VAV2 SYNE2 APBA2 ZNF529 CENPC KRT40 FGL1 NKD1 DHX34 ANKRD13A UTP15 DSC3 KIF18B CUBN EEF1D GLIPR1 NXN DKK2 ZNF236 ANGPTL4 DNAJC7 JAKMIP1 CASS4 PRKACA SERTAD4 UBXN11 TNFRSF6B NR2F1 ATP5MC2 AQP6 NGF PLA2G12B SPINK2 CETN3 SPDYE5 CCN4 LARS2 CDC14C CFAP410 IQCJ-SCHIP1 CFAP57 PPP3CA ERC1 PDE1B CNTNAP2 GRIP1 KICS2 LHX2 TMEM44 CAPN15 SHLD1 FHL2 MPP2 ACACA ST7L KCTD2 EGLN3 ZEB1 STAT6 IRX2 EREG CYP2A6 BTRC SPTB LGI4 CEACAM19 NDUFB7 CDH6 MRM1 GGN PLD6 RDM1 CLOCK COL6A1 RABAC1 PXDN CRADD RASL11B RAP2A WFDC1 KRT18 NPB OLFML3 ATG5 RPH3AL COL4A3 SUN1 UMPS PIAS4 PREP NWD1 GNAL SPCS1 PRTN3 TDRD10 MPPE1 RABL2A KIAA0825 MYRIP PASD1 ART3 AP1M1 SPACA7 ATP13A5 ZNF646 EMILIN2 HSPB9 WDR74 L3MBTL4 CFAP96 FZD10 IMPA1 RFPL1 DLL1 TBL2 IRF4 CXCL8 SPDEF MKKS PUS7L PCDH7 CDH4 KIAA1217 TEDC1 C10orf120 TOP1MT HLA-DQB1 NTRK1 ZFPM2 CNIH1 GIPR RALYL TMEM50A NT5M CYP2W1 KAT6A ZNF675 SCN8A TTC33 S1PR2 ICAM5 CBLC SPTSSB ARB2A MEAK7 NAPG CSN2 LILRB1 HOXB1 PKP2 TTLL2 ZDHHC14 HEMK2 KDM4C CLUH IMPA2 GDNF SLCO1C1 INPP5A ADD2 ZNF599 F2RL2 SBNO2 ULBP2 PRL SESTD1 HLA-B KCNC3 TENM3 CATSPERG FAM217A ACBD4 DNASE2 ZNF850 PLPP7 MAFB FOXL2 FOXD4L1 MPV17L MAG CTDSP2 LY6H CLNS1A LRRC4C RAB11FIP3 LRRC30 CA5A CISD2 VPS8 STX8 FBLN7 GPR132 KYNU ZNF574 ZNF423
Column: 41467_2020_15020_MOESM3_ESM.xlsx-Chimpanzee-human_diffs-Unnamed_31
Caption: Next, using the chimpanzee samples, we were able to determine for **2**  Supplementary Data 2

Genes (1226): KIF2A MRM1 VAPA FTO OPA3 MEIS3 PIRT EEF2 SORL1 RHBDL3 GAS2L2 MINK1 KCNJ12 TPST1 PROZ FKBP6 PTPRG NFIC CRACDL MAF ATG101 BCKDK TNFSF9 ZIC1 AQP12B SLC24A4 ZNF708 RASSF6 NRXN1 PSMB3 MEN1 ADRA2C SPTB POM121C NFATC1 ANKRD30B SNTG2 ZFP82 SYNPO NCAM2 PDE4A INS-IGF2 ABI1 C10orf120 AP1B1 ASH2L EYS THSD7A SP2 CRB2 SBNO2 NTM ALPL ADAM11 FABP12 HTRA3 TRIP10 C19orf25 HMGA2 IRF4 CD52 DMAC1 SLC29A3 SLC22A23 NKIRAS2 PURB TSPAN2 MSR1 RHOJ CDH8 MRPS27 IFNL2 SLC39A14 ARHGEF28 CTNNA3 SAMTOR MAPT TCF3 ZNF66 PDGFRB FGD4 MLLT1 SLC39A4 MTMR9 LITAF BDH1 ULBP2 DIPK1A CEACAM16 SYT14 ELL SLC1A6 NHERF2 FOXE1 SFTPD GPS1 NSUN4 PRKACA DHDH CCL23 TGIF1 POPDC3 NPBWR1 TAFA2 CDH18 RTF2 B3GALNT1 SEMA4C CDH22 SHMT1 TELO2 RARA ATN1 SHISA4 ZNF595 SKAP1 COL23A1 MYL12A GAS7 TUBA1C ANKRD11 XPO4 SCD5 CLN8 TMTC4 SEH1L TMEM174 LY6H NAB2 TTC33 ISM1 PBX1 GHRH CCT6B CDCA4 PROP1 AKAP8 PEAR1 FAM91A1 IL20RA TP53I13 HLA-DRB5 SOX5 CAMTA1 COL6A2 NCCRP1 SPTLC2 PHF21B TMEM106C LAPTM4B UBAC1 EIF2AK1 ZSCAN5A DLGAP4 RASSF8 PER2 GADD45B TMEM18 IRAK1BP1 CABP7 NIPAL3 NPEPL1 OR2AP1 TRIB1 TJP1 ARMC3 NDEL1 CDH4 CUBN LGALS7B PPFIA2 RAB14 PLPP7 SDK1 TMEM101 SMAP2 KICS2 CREBBP TLE6 ENTREP2 ASIC2 TMEM50A YBX2 COX7C FRS2 NXNL1 CYP2A6 PRELID3A KBTBD13 CRTC1 ABCG2 GRP UFC1 KLHDC4 CEACAM21 CRYBB1 AGRN TMEM221 FIGNL1 ANO6 MGAT5B POTEC DNAJC7 ZBTB8A ARHGAP29 SHCBP1 RNASE1 MAP4K4 GABRR1 ENGASE SLC16A3 ARTN KRT86 ZFYVE28 SOX4 PIEZO2 NATD1 TMEM254 LRRTM4 FGFR2 IQGAP2 FEZ1 FSCB KRT80 CTNNB1 CTNNA1 GSC ADGRA1 IGLL1 WNT3 BHLHE23 TMEM130 EGLN3 TTYH1 FOXD4L1 MRPL37 DNAJB5 PRR12 RCOR3 GPR84 MRTFB PKD1L1 CEP170B SYNE2 IRX2 PIP5K1C UVRAG UMPS MOCS1 LUZP2 PROM2 KRT28 DOK7 CNTN5 SMCO2 ANKEF1 PTCHD4 ZFYVE19 FBN1 WIF1 UTP15 PLEKHG3 FXYD3 CLSTN1 NKX6-1 SASH1 CASKIN2 NDUFS6 INTS13 MYO10 MAP3K20 ICAM5 COPS8 PRMT7 SIGLEC12 MBP PKNOX2 TAFA3 NDUFV2 POLRMT FITM2 AVPR1B PASD1 ACOT4 PRICKLE1 FBXL2 OR13F1 RPS15 PDS5A ZFP36L1 MYL6 KHDRBS3 ATP8B3 C1D ZNF24 MYO1F SNX9 GET4 ATP1A1 PRMT8 S1PR5 TMEM44 WNT7B GPR139 TBXA2R CCDC30 STMN1 SNX18 TRA ERC1 ITGA2B SERPINB6 ANO5 GIPR KANSL1 MIB2 CCNY DCLK1 TNS4 SYNJ2 CCN5 FUT5 KPTN NCKAP5L SULF2 TAFA5 ZDHHC7 PXDC1 PPP2R5C ORAI1 MAGI1 LRP1 RPH3AL EFHB SEC16A GABRB1 TNFAIP2 ACKR3 ZEB1 OLFML3 KIF26A EDIL3 NCOR2 RASGRF2 CST5 ITGA1 MEIS1 VPS8 GJA5 ZNF436 JPH3 CCDC88C FAM241A TEAD3 SERPINE2 CSMD1 AP1M1 DNAJC5B ADAMTS12 RALYL QSOX2 EEF1A1 HHAT ACSM3 GZMM RAET1E RAP1GAP2 SERPINB8 AGPAT3 DNASE2 SHISAL1 PPM1N TRIM33 CBFA2T3 CLMP KSR1 ZNF114 NMT1 DAOA ZNF461 PIWIL1 PRSS23 RDH10 ST6GAL1 SEMA6B SOX1 MPRIP POLR3GL HDAC7 FKBP11 FAR2 C7orf25 BAZ2B HACE1 TDRD10 TENT5C CNTNAP1 CRHR1 BICD1 VPS37B RGS7BP LEMD2 AP2A1 AGAP2 ZFPM2 ZNF567 SULT1C3 KCNK5 ZNF148 ARHGAP27 ADAMTS16 CDC14C ITGB7 PRDM8 NETO2 NOC4L TTC39B SLC5A10 OLFML2A ADAM12 TUBB6 USP54 FHL2 PDZRN4 TET1 KCNN1 AQP6 COL4A3 EPHA2 C2CD4C C12orf76 GPC1 NTN1 PLK2 SAMD11 UCN3 HMGCR WNK4 RNASE3 NWD1 RGL3 COL11A1 RABAC1 PRSS22 GALR1 SAMD4A CDK5R1 PXDN ADAP1 PTGER1 DOCK1 THSD4 ASL CCDC146 ABCB5 CATSPERG THOC1 ITGAV RASA3 ZNF354C PDE4D USF2 PSG7 IQCJ-SCHIP1 CARNS1 SMYD3 TRPM4 ZNF260 KRT222 IMPA2 SBK2 LARS2 MUC4 MYOCD FOXJ1 DHX58 FAM186A TEKT3 FADD POMZP3 WDR18 SYNE3 ETHE1 ANXA2R EIF2B3 MSH4 TIAM2 KLHL25 AHDC1 PHAF1 RBFOX1 HNRNPDL ACTR10 ADAMTS3 CA5A LRRC27 ALB CDS2 CYP2F1 KRTAP2-4 PTCD2 ZNF439 COX7A2 AQP7 SUGCT NTRK2 FZD9 IGFBPL1 CXCL2 CENPC MIS18BP1 CSMD3 NIPAL4 TTC9B ANGPTL4 ZNF541 DCAKD ZNF487 SLC6A19 MYH10 CXCL11 SPTBN4 COPZ1 SP3 GFAP TOP2A LLGL1 SPIB CATSPERT ISYNA1 OPRL1 MADCAM1 ATP9B MYH13 HECW2 RAI1 HGS NUDT19 KCNC3 NUTM2G IL15 ZNF420 TUBA3D KRT40 FBXL4 USP43 PDLIM3 WDR41 TCF25 GGN SYT6 PKP2 LASP1NB CRLF1 LRRC70 EPB41L2 ANK1 PTGER4 MYO1D DIAPH3 ARL15 MYH11 ZNF585A TINCR CCL3 SHC2 ADAMTS20 SMIM24 SLCO1B3 SIK1 EBI3 NUMB ONECUT3 CARM1 CCDC125 XXYLT1 GABRA5 DAGLB MTUS1 TSPYL5 UBN1 GMPR HAP1 APRT CNIH1 DIPK1B CALCOCO1 GIT1 ALG10B LRIG3 CHGB SMOX GCNT2 MMP17 CDH10 RANBP3 PGM5 GLIPR1 KRTAP5-11 OR7E24 SNUPN PRR16 SLC44A1 GRAMD4 C17orf107 CIDEB ACACA HAPLN4 CETN3 CD47 FOXN1 PIK3R6 ADARB2 RANBP3L QRFP FOSB BTC MPV17L HAUS6 CDH6 CDC34 TLE4 GATD3 SRD5A3 SLC4A1 ALKAL2 CATSPER2 SLC43A2 KLF16 CTNNA2 RASL11B BSN ARHGAP15 CAMK1D MAFA TMEM267 ULK2 IPO5 CEP192 SLC25A19 RNF217 MIDN ARB2A KRT5 CRHBP ATP2B4 TAOK1 ASAH2 MARK2 CLIP2 BBS4 ULK4 SORBS2 TCAF2 MVP ZNF574 CHLSN FGFRL1 CELF5 UPF1 LPL GBP6 SYNM FBLN2 PSG8 CCDC57 DCD PER1 ARHGAP30 PAK1 PHACTR2 EBNA1BP2 ZNF749 KYNU TRIM67 FBRSL1 PERM1 ADGRD1 APBB2 CCL16 ICOSLG USP29 DCTN1 GLT8D1 ADAMTSL5 MTREX AARSD1 NFIX HLA-B GRB7 RTN2 LPCAT1 ANXA8L1 LYZL2 LHX2 FAIM2 GNA15 KRT7 SNTB2 KCNA5 CYTH3 MAP10 NELL2 FBLN7 PTPRM FA2H GLI2 EXTL1 ANTXR2 RGPD8 HOMER1 PLPP4 IGFBP4 PLD5 PDGFC SLC25A10 HOXC4 NID2 EPB41L5 SLC25A33 OSMR ZNF850 ATP2C2 SYN3 SLC30A5 LDLRAD4 GPM6A VPS53 ERG STXBP1 KIF18B COX4I1 RDM1 CRADD SFSWAP MYO16 NT5M NXN HLA-DQA1 ZSWIM6 LANCL2 RAB6D AOC3 CDH9 LNX1 DIP2B SPMAP2 HINT1 PPP1R13B RERG KDM2B NOTUM WWOX SNF8 B3GALT2 FGFBP1 H6PD RAB3C VPS28 CCDC42 NRIP1 EHD1 NAPRT KIF25 SALL3 ATP2A1 DCLRE1C MAST4 NAA11 DRAP1 STARD13 SCAMP1 CHD5 NLRP6 USP18 CCNG2 PHB1 PHF2 RAB31 ELOVL6 MRPL32 ZNF865 ANKRD52 ERICH1 LHFPL2 POLR2E LRRC30 FCSK S1PR2 ZNF423 CHSY1 HOXB3 SPATA18 ZDHHC14 KCNMA1 NXPH1 ODF1 SPACDR TNNT3 CALCRL SUB1 ZBTB7A DIRAS1 ENOSF1 DEPTOR PFKP BARX2 ADAMTS17 PHACTR1 YARS2 SLC17A8 MCU PRRC2B PLGLB2 DNAH9 MYT1L NR5A2 C5orf63 TBX15 ZNF853 RIPK1 CNTLN ADD2 GJB5 FLRT2 UBE2E1 RIPK4 KDM4C CWC22 CFAP96 CCDC178 UNC93A LRRC4C ZNF532 CARS1 NMRK2 COLEC12 DPEP1 MYL12B ENTPD2 ATP23 ESPNL ESM1 CHD1L ADRM1 TSPAN18 TOP1 COMP CDS1 DDX52 SESTD1 ACTRT2 HS3ST3A1 MAD1L1 ZNF397 PCDH7 EN2 MAP3K12 PRR35 SPPL2B BOC ZFP14 WFDC1 SOX30 SLC6A17 SPACA3 NIPA2 INPP5A STX8 GATA5 DCAF5 GPR4 CNTN1 B4GALNT3 KCMF1 BTRC GAL3ST2 LMNB2 BMP2K SELENOP ALX3 NKAIN3 STX16 ADGRE2 DYSF TEDC1 TNFRSF10B PDZD2 TYMS ZNF443 NSMCE3 PRKAG2 DNAH11 ITPR2 HSPB9 ZNF345 RFPL1 MTMR12 MED1 ADAMTSL1 ZNF385C PGAM5 CDRT15 NKX6-2 PTCHD3 BCAT1 CDH2 DCAF4L1 PRLR KCNH5 RBM38 ARHGAP19 DOCK8 HOOK2 SRCIN1 ERICH4 OTOL1 MAG PXYLP1 RNF213 CDKAL1 CLUH PVALB ST3GAL1 PLD6 HOPX P2RX1 DLGAP1 SPP2 POC5 CDH11 DUS3L ST7L YAE1 JMY MBD5 USP46 PRRX1 KATNAL1 LGALS14 PIGW SHISA6 MROH5 RNASEH2B ELN OCLN NFE2 HS6ST1 EIF1 VAV2 SPTBN1 POLN ZYG11B NOX3 MOXD1 CXCL8 GPAM TMEM270 LSM10 KIF17 ZNF254 RND2 TNFRSF6B ADAMTS10 CD300LG TRIM42 TAF2 SPRY2 VSTM2A TPO WSB1 KANK1 FOCAD PPP1R13L DTX2 SLC6A4 RNASEH2A ST6GALNAC2 MYO19 SPTY2D1 LDLR PACSIN1 SSPN PHF19 COL5A1 PDCD2L ADAMTS13 UNC13B CSN1S1 ATP5MC2 SREBF1 RNF223 PALM2AKAP2 CBLC MB21D2 GPR135 GPIHBP1 ZNF701 TMPRSS12 MED16 BNC2 RET C3orf70 TECR DHX30 GRWD1 KIT ECI2 TBC1D30 CCNB1 CHST1 AUTS2 CACNA1B KIAA1549L PSMD7 CASZ1 MEIOC RABEPK ZNF557 MOB1B NAPG FSD1 FIGNL2 EREG EIPR1 PTPRD GALNT9 RYR1 GRTP1 ZNF92 EPB41L3 WDR74 MYRIP ATP5MC3 ADAM29 EEIG1 GRIP1 NTN5 HAUS5 SPIRE2 ANXA10 ZNF823 NR2F1 ZNF599 HOXB7 CYP2W1 CSNK1G3 TBL2 HOXB9 COL6A1 FYN BMP8B CES1 TMEM171 FBN2 GALNTL6 ACVRL1 NPEPPS AHCYL1 NTSR1 CRLF3 WASF2 ZFYVE9 SPECC1 COPS9 SERTAD1 KRT8 GDNF SLC6A11 CAND1 DUSP14 POU5F2 NELL1 ST8SIA1 COL18A1 KCNT2 FGF6 JAKMIP1 PLEKHG5 TRPV1 INSIG2 UBTF RPTOR ZNF28 ALOX15 PTGDR GMEB2 PDIA2 RIOK1 EDNRA CDRT4 FGFR3 PRTN3 SCN8A PIAS4 KCNH3 CNTNAP2 SHANK1 TMEM65 IFT27 DLGAP2 PIK3CB VASP GGNBP2 MCTP1 MED9 PRDM14 ACP1 FGD5 ERLIN2 SCGB2B2 PIK3R1 CDK11B STX1A THBS4 RPS26 ZNF366 RCAN3 BANP PLK5 SDAD1 NPHP4 KITLG CFAP410 LRRFIP1 PRL MFSD6L DMRT1 CDH13 PTAR1 GPI YKT6 ETV4 NTNG2 RXYLT1 TMEM132E TMEM260 IKZF3 NBPF10 PEMT HIP1R CDH12 FOXD2 RAP2A PKP4 BCAR3 ACSF3 YES1 DEFB124 MAP1B LRRC3B TMC3 ADGRL3 HEMK2 ARHGAP33 GOLPH3 ADRA1B KRABD3 ZNF626 RPL37 DEFB131A ARFGAP2 TRIML1 SAMD1 F7 DHX40 PLXNA2 ISX CBARP WWC1 ZFYVE16 XYLT1 HDDC2 SLC16A5 CYP4F22 TECRL SPACA7 DRICH1 DDX31 PPFIBP1 RAB11FIP4 TMED8 MPPE1 LAMA1 FOXA1 MYH6 NUGGC PREP CSNK2A3 PRKCZ DGCR2 FMNL1 SMCHD1 RINL HCN2 AHI1 KCNK9 ENDOU C3orf22 CCZ1 SEPTIN11 ATP10D GJA8 RAB11FIP3 GNAL CSPG5 UGT2B4 KRT85 ZNF675 LHPP PDLIM7 NLK CENPE GPR146 HEXIM1 OCIAD2 KRT17 LILRB1 GTF2IRD1 KIAA1217 FOXD4L3 SEZ6 NEBL DKK2 DNM1L CEP126
Column: 41467_2020_15020_MOESM3_ESM.xlsx-Chimpanzee-human_diffs-Unnamed_33
Caption: Next, using the chimpanzee samples, we were able to determine for **2**  Supplementary Data 2

Genes (802): MYH6 HEXIM1 ERC2 ADAMTSL5 KIF18B DNAH11 TMC3 GNAL CSTPP1 ITGA2B BSN MTMR12 MPPE1 HTRA3 GALNT9 SNTG2 GDNF ITGAV CRHR1 DCAF4L1 RAP1GAP2 TINCR CD81 SLC6A4 MCF2L MIPOL1 PDGFC HCN2 L3MBTL4 ULK2 UCN3 RANBP3 CDH4 CATSPERT KSR1 NFIX INMT CARM1 LDLR NOS1AP MPV17L TBC1D14 PAK4 BCAR3 CDH12 ATN1 ZYG11B NKD1 ITFG1 TOP2A AOC3 CFAP96 NDUFV2 IGFBPL1 ANXA10 PDE4D ADAMTS20 CDS2 IGLL1 PER1 CBLC SLC4A1 ZNF850 SORBS2 GIPR ADGRL3 DCLRE1C DLGAP1 CYP2A6 CCL3 HAUS6 ENTREP2 PHF2 RAI1 DUSP14 ZNF420 SCFD2 VIPR2 MARK2 MAST4 KRABD3 ALOX5 GABRR1 MAD1L1 C2CD4C ZNF487 SUGCT CDH22 NTSR1 ASIC2 FBN1 UGT2B4 CRLF3 PCGF3 STXBP1 CYTH3 ATP9B ARHGAP29 RNF213 TRIM67 ALOXE3 HOOK2 DEFB131A LITAF DBF4B SLC22A23 CCNB1 PLK2 KRT7 ADAMTS16 AFG3L2 PTGES3L-AARSD1 SHROOM3 FOXN1 PPL SSBP3 CHST13 MCTP1 CBARP FHL2 IPO5 ITPR2 PPP1R13L RAD51B VAV2 LAMA5 PRSS22 TPO TTC28 TEDC1 ADGRA1 ZNF114 PRMT8 MYO19 STX8 SMARCA4 RAB31 DHX30 CCDC125 PRR35 LIPC SLCO1B3 S100Z ZNF148 ACACA SDAD1 DGCR2 GJA5 LMOD1 SHISA6 HOXB9 STX1A MTREX INPP5A ARHGAP33 CDC42BPG DNAH9 UBXN6 CA5A TRIM33 PRLR SMCHD1 TEAD3 GET4 SMYD3 SHMT1 SYN3 COMP ADGRD1 ZFYVE28 CHD1L RNF157 TMEM101 SLC6A19 ENDOU DHX8 PPP2R5C SAMD11 FSD1 RIPK4 NTNG2 PDCD2L GPR135 ZNF439 ATP1A1 KCNAB2 PRMT7 TAFA2 NIPAL3 LARS2 FTO PIP5K1C ARHGAP27 NLGN1 TELO2 GAS2L2 RAB11FIP3 NTRK2 USF2 TRIP10 PERM1 CEP170B EREG MUC4 IFNL2 KDM2B SKAP1 GSN RGPD8 SMCO2 RPS26 IGFBP4 LHFPL3 PLD5 KLHDC4 C11orf68 RET PRKAG2 KRT5 SPNS3 CRB2 UFC1 CATSPERG PKNOX2 TENM3 RPH3AL KIAA0825 NLK EIF2B3 TBL2 NUDT19 LRRC3B TNFSF9 ST7L ZFYVE16 LGALS7B CCNY ZFP82 BBS4 P2RX1 LRRFIP1 COX7A2 SPECC1 ST3GAL3 ICAM5 NR2F1 SBNO2 RPTOR STARD13 AGRN LAMA1 C5orf34 NATD1 CUBN ANO6 SPMAP2 FYN NACC2 WSB1 DLGAP2 MADCAM1 LMNB2 BCAT1 EBI3 TTC9B CASS4 SETBP1 ADAM12 MIDN SLC6A17 TMEM44 SHANK1 TBXA2R RERG PDE4A SCAMP1 DMAC1 TPGS1 ZNF585B PFKP NLRP6 RASA3 GRIK1 MED13L FGD4 CASZ1 TPST1 ULK4 ZNF443 PROZ CCNG2 ATP23 DNMT3L SPTBN4 LRRC27 ITGA1 NRG1 DRC3 CAMTA1 CRACDL SHLD1 TRAPPC9 FOXD4L1 PIK3R5 AGPAT3 UPF1 CELF5 NKAIN2 SLC6A5 TVP23C-CDRT4 CEP192 NPEPPS PASD1 FAM178B NCOR2 MFSD6L CDH6 TOM1L2 ARMH4 ARHGAP30 KRT28 PDGFRB KCNK5 CDH13 TAF2 VPS8 COL23A1 EPB41L5 BCKDK CYP2W1 JAKMIP1 MOXD1 ZNF567 RAPGEF4 MLLT1 KDM4C TMEM132E PPFIBP1 KPTN NAB2 NMT1 PXDN ZEB1 ZFPM2 CAMK1D CACNA1B TRPM4 DLGAP4 AQP6 GFAP ASL LPCAT1 ITGB7 ZBTB7A DIP2C MED16 EDIL3 JMY TGIF1 SAMD4A DTX2 UVRAG WIF1 FBXL2 EHD1 CDC14C CALCRL PRR12 OPRL1 KANK1 YKT6 PTGER1 ZNF254 ONECUT3 ZNF385C FBLN7 SCD5 IKZF1 RAB3C RABEPK SSBP4 BTRC RBFOX3 PPFIA2 CALN1 USP43 ADRM1 RYR1 MAP3K12 USP54 MAST1 SYNE2 FAM186A DCTN1 MIS18BP1 LRRTM4 ATP2B4 SEPTIN11 FKBP6 CLUL1 ANKEF1 PHAF1 GALNT18 SPTB LRP1 NPAS3 C12orf76 MYRIP ULBP2 WFDC1 GRTP1 CREBBP ERG GRIP1 GGNBP2 CDH8 SLC44A1 S1PR5 COX10 ANKRD52 PCED1B BICD1 PLEKHG5 ARHGEF28 PTPRG CLSTN2 INSR RDM1 ZNF28 DNAJC17 ADAMTS10 PDZRN4 CCDC42 RALBP1 PER2 TET1 NUTM2G DKK2 CNTN1 TUBA1C CCDC57 ERC1 EBF1 COPZ1 SLC1A6 TRPV1 DEPTOR ZNF599 SAMTOR PGM5 GDF1 TBC1D30 BAZ2B SYNJ2 ELL ANKRD30B OLFML2A LAPTM4B SPIRE2 SFSWAP SIGLEC12 LGALS14 TMPRSS12 ST6GAL1 MRTFB PRKD1 PIEZO2 RBFOX1 SCYL2 UNC93A SRCIN1 GPI WDR18 EEIG1 ANKRD11 COPS9 NXNL1 NUGGC CES1 RALYL TDRD10 D2HGDH PLK5 AK8 THSD4 ADAMTS17 ZNF701 KHDRBS3 PRRX1 QSOX2 HLA-B GLI2 ZNF865 CSMD1 PRKCZ AHI1 WWOX SEMA5A PIEZO1 ESPNL SESTD1 PPP4R1 AUTS2 BNC2 DOK7 JUP TCF25 TAOK1 BMP2K HAPLN4 MYO1F CLSTN1 SNUPN VDR TRIM71 RCAN3 LDLRAD4 ABCB5 KLHL25 GRB2 FIGNL2 ZNF823 TECRL RDH10 PIK3R6 RARA RHOT1 TMED8 VPS37B SDK1 RXYLT1 ADAMTS3 HECW1 HMGA2 ABCG2 CCDC30 PDLIM7 RNF223 VPS28 CNTLN FA2H CEACAM21 MLN CD300LG TMEM240 KIAA1217 DIPK1A SDK2 ZNF529 ANXA8L1 ZNF260 ENOSF1 LILRB1 MBD5 TCF3 POLR2E NELL2 EPB41L2 SLC39A14 ZDHHC14 CRADD DNAJC5B PLEKHM1 ADGRE2 ARF3 CLIP2 FGD5 ANGPTL4 GABRB1 VPS53 TECR CMIP ELN ERCC1 EPN2 PLPP7 ALKAL2 ORAI1 SACK1B ERICH1 CRYBB1 SOX5 SOX30 YBX2 POLN NT5M PRTN3 MEIS3 TTC33 ADAMTS2 SASH1 INTS15 CCDC178 SPPL2B ROBO2 MYT1L RASSF8 CASKIN2 COLEC12 TNS4 SLC24A4 CABP7 KLK1 FAIM2 MDGA2 TLE2 SRGAP1 PDPK1 PXYLP1 RAB11FIP4 GZMM DPEP1 DCAKD CRLF1 THBS4 GCNT2 MAG HIP1R PRDM8 DPP10 LPL ATP8B3 TAFA5 GIT1 RHEX KRT40 RINL WWC1 NTRK1 RIPOR3 CCZ1 PRSS23 AHDC1 PHACTR2 SSPN DMRT3 JSRP1 CHLSN KCNN1 SPTY2D1 ZNF423 ESM1 KIF17 POM121C SLC16A3 TIAM2 SERPINB8 PIK3R1 ARB2A MAPT TEKT3 GATD3 FEZ1 LHPP HECW2 MYH11 OPA3 IKZF3 PIRT NUMB IMPA2 PALM2AKAP2 NTN1 KANSL1 CDKAL1 CTDSP2 STX16 NPEPL1 PTAR1 FOCAD PLD6 GLIPR1 ZNF366 CSPG5 DIRAS1 WNT3 CFAP410 RIPK1 RGS7BP PIAS4 GTF2IRD1 KYNU KIF2A DPP6 FIBCD1 COL4A3 TYW1 ZSWIM6 RUNX1 CATSPER2 DAGLB CNTNAP2 GPIHBP1 ANGPTL5 NXN ATP2C2 PMP22 LLGL1 MACROD2 MED1 TMEM171 RASGRF2 SPTBN1 KIF25 MINK1 TNNT3 MTHFD2L SHC2 TMEM50A APBB2 PBX1 ZNF749 GRID1 GAS7 GPR139 MYO1D ADAM19 KATNAL1 PPP1R13B SORCS2 FBN2 PTGFRN ZNF461 ADARB2 LASP1 EIPR1 CSMD3 CTIF MSH4 PLEKHB2 IQCJ-SCHIP1 NMRK2 UST ADAP1 FCSK MAGI1 ST8SIA1 IMMP2L CTNNA3 NEK4 RHOJ AGAP2 YARS2 DAZAP1 NIPA1 PHF19 MTMR9 NOTUM GALNS TASP1 FMNL1 HIP1 NSUN4 MYOCD PRELID3A DNAJC7 PDE8B CENPC NFIC DIPK1B TNFAIP2 SLC29A3 ARL15 PSG6 GMEB2 PITPNM2 KCNMA1 ALX3 THSD7A C10orf120 PKP2 AKAP8 DIP2B PDZD2 ACSM3 MAP1B ATP11A LHFPL2 ARHGEF1 MBP CLUH SPATS2 WDR74 NWD1 ADD2 EYS SCAP CYP2F1 ZNF626 FRS2 ZNF385A KLF16 RHBDL3 LYPLA1 UBTF NINJ2 GRB7 ZNF532 PRKACA MOB1B CWC22 NXPH1
Column: 41467_2020_15020_MOESM3_ESM.xlsx-Chimpanzee-human_diffs-Unnamed_34
Caption: Next, using the chimpanzee samples, we were able to determine for **2**  Supplementary Data 2

Paper: PMC7055320 (part 4 of 4)
